Paper: PMC12872903
Gene lists read by software from the paper's tables and supplementary files (Rummagene). Names were converted to human gene symbols, whatever the organism studied; row order is not kept.

Column: fpls-16-1660594.nxml-Table_4-Cluster
Genes (5): C2 C3 C4A C5 C6
